Paper: PMC13684334
Gene lists read by software from the paper's tables and supplementary files (Rummagene). Names were converted to human gene symbols, whatever the organism studied; row order is not kept.

Column: SC-OLF-D6SC05550H-s001.pdf-45-Unnamed_2
Genes (11): TBL1XR1, NUCLEOLIN, C12orf57, CD82, POLR3G, C2, BBS9, C5, SUPT20H, CKLF, PLAC8

Column: SC-OLF-D6SC05550H-s001.pdf-46-Atom
Genes (11): PLAC8, C5, C6, TBL1XR1, C7, C2, C4A, C9, C12orf57, C3, SUPT20H

Column: SC-OLF-D6SC05550H-s001.pdf-46-Atom_2
Genes (12): TBL1XR1, C5, C2, POLR3H, C9, C6, SUPT20H, BBS9, NUCLEOLIN, CKLF, C7, PLAC8
